Source: Rummagene, which extracts columns of genes from supplementary tables. Genes are given as human symbols even where the study used another organism, and not in the table's order.

Genes (12): CD44, CDH1, CDH2, CSF2, EXT1, FN1, IL24, IL6, MMP9, SNAI1, TWIST1, ZEB1
Column: pnas.2316733121.sapp.pdf-0-Gene

Paper: PMC10801894
